Paper: PMC9763382
Source: Rummagene, which extracts columns of genes from supplementary tables. Genes are given as human symbols even where the study used another organism, and not in the table's order.

Column: mmc4.xlsx-Sheet1-Supplementary_Table_7_List_of_differentially_expressed_genes_DEGs_of_the_tigecycline_group_versus_control_group_in_MHCC97H_cells
Caption: Supplementary Table S7
Genes (525): VAT1, NCF2, DGKA, RBCK1, GDF15, GLYCTK, SSUH2, ITPKA, ISM1, TRIM72, SLC29A4, TIMP4, SLC1A2, PIMREG, RRM2, CEBPG, EEIG2, CCNJL, CCNE2, APOL1, ADM2, OSBP2, TMEFF1, CEBPB, SLC2A12, SLC22A15, ABCB11, NEU4, ERFE, ASF1B, L1CAM, VWA1, MERTK, TMEM37, RAB3IL1, CREB5, SFT2D3, BHLHE41, HABP2, MICALL1, PTPN21, GTPBP2, ADH1C, NTN4, PDGFA, ABCA1, SLC16A4, ASNS, CLSPN, APLP1, OLFML3, GRB14, LAT2, SPC24, ADAM28, FOXA1, ABCA3, EPHB3, PAPLN, EREG, PKMYT1, HBEGF, CYP24A1, ANO10, PDE4B, TREX2, GINS2, BTG1, CASTOR2, CYB5B, LRRK2, GJA1, DHRS9, SHISA2, NPAS2, ADGRF4, BEST1, PEAR1, GPRC5A, MBNL2, SLCO2B1, WARS1, RNF187, MYBL2, SLC4A4, CDCP1, STPG1, PCDHB5, E2F2, DNMT3B, PLAU, MAFF, FADS2, DDX43, MYB, SCNN1A, CDH6, ULBP1, CP, CFAP263, CPLX2, FHL1, PTGS2, COL6A3, CACNA2D4, APOLD1, SLC26A9, BBOX1, RHBDL3, SLC7A5, ITIH2, PRPH, C9orf72, TMOD2, UPK3BL2, ERN1, BOLA2, PLCXD2, ZWINT, HEY1, ABCG1, CAPN8, SERPINB8, AXL, TNFRSF11B, DUSP5, PAPPA2, FLNB, DOP1B, ANGPT1, AOX1, DDIT3, PYROXD1, EXO1, JDP2, ADGRA2, IDH1, SEMA3A, FAM167A, SLC24A3, ZNF37A, NUPR1, ADPRHL1, RPS6KA2, HES2, NEXN, ITM2A, PRSS3, CHAC1, TLCD2, ATP6V0D2, MUC5AC, SYNE2, KCNT2, ARHGEF2, NFIL3, ATF5, SELL, HOXA5, ALPK2, ITGB6, SLC31A1, SAMD11, BIRC3, SH3KBP1, MCM10, SPX, SERPINE1, CARS1, ABCA10, JCAD, STMN3, RGS4, SELPLG, LRATD2, KCP, CDKN2B, GJB3, GYPC, PRKCG, CCPG1, NKD1, CCDC74A, MXD3, LYVE1, PCDH7, SPRED3, CSTA, LZTS3, GRB10, PPP1R3C, FLNC, HTR1D, COL16A1, UHRF1, ATF4, ARMCX5, LARP6, GLRX, PCK2, CD36, TMPRSS2, PLAC1, DNAAF9, TMT1A, PSAT1, TF, KLHL29, GDF11, HKDC1, AKNA, KDM7A, PFKFB4, CAMK2N1, AXIN2, ACAT2, SAMD4A, C11orf86, P2RY2, ZNF608, CDHR2, LGALS9, MARS1, SESN2, SLC9A4, ITGA10, IRF5, ATP7A, ESCO2, CLIP4, PLEKHG6, GOT1, PITPNM3, IL22RA1, CNIH3, G0S2, TESC, SNORC, FAXDC2, KIFAP3, MAOB, OR2A7, E2F8, PRSS8, ULBP2, TRIM71, PPP2R5B, FGF2, CALB2, LURAP1L, VPS33B, SPTSSB, MYZAP, ITGA3, FKBP7, WIPI1, SLC38A11, PCSK9, NEBL, ABCG2, ZNF483, C5AR1, CXCL1, OR2I1, TMEM141, CTH, ORM1, TAGLN, ATF3, SLC1A4, LRG1, UPK1B, GSDME, RARRES1, EHD2, ALOXE3, VCAM1, DDN, LPAR6, MAP1A, DHCR24, MISP, FADS3, SCARA3, SLC6A9, CHDH, PCLAF, GPR15, HIVEP2, RGS1, CLIP1, H2BC11, ANXA3, LTK, SLFN13, CENPM, DAPK1, HGF, SERPINF1, IL20RB, PAQR5, RNASE1, STC2, RNF183, USP43, LGALS4, RCAN1, CCRL2, CBS, DUSP8, CXADR, MYEOV, TNNT1, GASK1B, CEACAM19, PLIN4, STAG3, PLEKHG1, ITGA1, ADGRF5, CYTIP, COL3A1, CLDN2, THBS1, CDC42EP1, RENBP, DACT2, KLF9, APBB2, ETS1, TMEM97, MOCOS, SLFN5, ALDOC, KRT80, GCOM1, TSPAN8, HES4, FSTL5, TNXB, OLFML2A, PHGDH, VEGFA, ACAD11, FLRT1, PDE2A, C21orf58, CAMTA2, ZP3, CREB3L3, FER1L6, TICRR, AKTIP, OIP5, GPNMB, ASS1, GXYLT2, MKNK2, AGFG2, SGTB, IFNGR1, PIERCE2, TXNIP, RRAGC, MTTP, TUBE1, PABPC1L, CLDN7, DDX10, CCDC74B, TCEA1, ZNF469, EPPK1, FGFR3, LGR4, UPP1, EHF, FAM111A, NDRG1, ORC1, CYP26B1, MAP1LC3B, SERPINA3, ALB, KLF4, MAGEC1, KIF21B, SLC15A1, ZC3H6, SEL1L3, SMAD6, TMED6, AHNAK2, GARS1, FAM111B, GFPT1, FAM131C, DDIT4, TOX2, FHL2, CFI, MMRN2, ACY3, PIP5KL1, F5, AQP3, UNC13D, TK1, SKP2, PROSER2, LIPC, CDKN2C, SARS1, FSTL3, FGB, POLE2, NRARP, CMKLR2, GCKR, MOSPD1, LRRC45, ITGB4, OPTN, CXCL8, RHBDD1, TGM3, CD55, SH3BP2, IGFBP1, UGT1A1, PYGB, CDA, BKGD, KCNG1, AMBP, BCAT1, EPS8L3, MGAT5B, P2RX7, PHYHIPL, HYAL1, F7, LMNB1, PKIB, URGCP-MRPS24, NIBAN1, ITGAM, DOCK10, ISG20, MAFG, UBD, TBX15, RASL11A, CLGN, ABLIM3, FIBCD1, SHMT2, PTGS1, HOXB9, RARB, PALMD, NPC1L1, GNG2, TRIM31, ASB4, COTL1, PPL, SUN3, CLDN1, PVR, PTPRH, P2RY6, FNDC4, SFXN2, UNC5B, RGS16, SNAI2, ALS2CL, HSD17B2, NMNAT2, CA9, RBPMS2, TYMS, RASGRP3, FAM222A, SYTL5, ALDH1L2, NPR3, LOC102724560, SCG5, RIPOR3, SPDEF, PIF1, SLC12A2, CBX4, STIMATE-MUSTN1, EIF4EBP1, MAGEA12, CENPI, SOX2, FGA, FUT1, TPST2, RASSF5, MOV10L1, RHOF, TSLP, MLEC, IFI16, CMBL, MTHFD1L, FLG, KDR, GPT2, NTSR1, NRGN, TCP11L2, C3orf80, IL7R, IGFLR1, AREG, AVPR1A, PCNA, TRIB3, HPD

Column: mmc4.xlsx-Sheet1-Unnamed_1
Caption: Supplementary Table S7
Genes (527): SLC26A9, OSBP2, AOX1, SLC16A4, ABCG1, ITGB6, TICRR, PCNA, SERPINF1, VWA1, CCRL2, ERFE, SAMD4A, NFIL3, TAGLN, IL22RA1, LRG1, MCM10, CLIP4, FOXA1, EHD2, IDH1, PTPRH, URGCP-MRPS24, EPPK1, CAMK2N1, CDKN2B, H2AC19, DACT2, SLC1A2, SKP2, RBPMS2, ANXA3, RIPOR3, SELL, CYTIP, SPRED3, SFXN2, SCARA3, FLNB, GPRC5A, ITIH2, KIF21B, PIMREG, TNNT1, CLDN1, FAM131C, RCAN1, APOLD1, RPS6KA2, KLF4, FKBP7, FGB, CHDH, BIRC3, SFT2D3, TMOD2, OR2A7, MYZAP, KIFAP3, CXCL8, NTN4, HSD17B2, RASSF5, SLC6A9, FUT1, FADS2, SLC2A12, SEMA3A, TGM3, ADGRF5, PTGS2, CCDC74A, CALB2, SYNE2, CXCL1, FAM167A, CBS, ASB4, TYMS, TNXB, SLC29A4, STC2, SESN2, DDIT3, APLP1, SMAD6, ITGB4, TMED6, DDX43, CARS1, UGT1A1, TSPAN8, PABPC1L, PROSER2, C9orf72, LIPC, VPS33B, FAM111A, PPP2R5B, GLYCTK, BEST1, SEL1L3, KDM7A, TPST2, SARS1, BOLA2, CDA, CMKLR2, SLC38A11, GCOM1, ALS2CL, MT-CYB, TK1, LGALS9, CHAC1, ARMCX5, EXO1, TLCD2, ABCA1, PRKCG, SLC7A5, ATP7A, CBX4, NTSR1, CA9, COL6A3, ATF5, AKNA, TMT1A, E2F8, GSDME, ITM2A, MOCOS, MOV10L1, IL20RB, NKD1, PCDH7, CFAP263, MTHFD1L, PDGFA, AKTIP, ULBP1, SLFN13, LRATD2, PYROXD1, PTGS1, ALDOC, CACNA2D4, HIVEP2, COL16A1, RHBDD1, ASS1, UPK3BL2, RHBDL3, CYP26B1, CEBPB, LURAP1L, NPR3, SH3BP2, MAFG, PCSK9, LPAR6, ADH1C, VEGFA, ISM1, P2RY2, PLEKHG6, GARS1, EPHB3, MMRN2, MUC5AC, WARS1, ZNF469, P2RY6, SLC1A4, GPNMB, ITGA3, LRRC45, LAT2, ABCA10, BTG1, CDH6, NPAS2, TSLP, ASNS, NEU4, HPD, DDN, CDKN2C, CLIP1, VCAM1, ITGA1, ITGAM, PYGB, BCAT1, GJA1, ABCA3, BHLHE41, C21orf58, C11orf86, SERPINB8, AGFG2, MAFF, CPLX2, SOX2, SLC31A1, ZNF608, FIBCD1, ANO10, CLGN, CLDN2, LARP6, C5AR1, CSTA, ACAD11, BBOX1, MICALL1, AQP3, PLIN4, GXYLT2, IGFLR1, CLSPN, SCG5, PKIB, PVR, USP43, KDR, DHCR24, LYVE1, OLFML3, HES2, PIF1, ABCG2, ZNF37A, IFNGR1, STAG3, DAPK1, PRPH, GDF11, F5, MAP1LC3B, CD55, STPG1, SAMD11, DNAAF9, HOXA5, GINS2, GLRX, TOX2, FADS3, MKNK2, RGS1, SUN3, P2RX7, TNFRSF11B, NEXN, TMEFF1, TMEM97, SLC9A4, RNF183, ZC3H6, CAMTA2, MYBL2, CXADR, FLNC, HGF, ALB, GCKR, PSAT1, MTTP, TRIM72, UBD, MYB, HABP2, HOXB9, ANGPT1, HBEGF, RARRES1, MISP, SHISA2, UHRF1, LTK, RNF187, RAB3IL1, GNG2, NIBAN1, CDC42EP1, SERPINE1, PIERCE2, DOP1B, FLG, ABLIM3, MARS1, DGKA, PRSS3, ALPK2, ERN1, PPL, HEY1, BKGD, MERTK, MAOB, ALOXE3, ZWINT, PPP1R3C, GASK1B, IFI16, ETS1, RGS4, ORM1, PHGDH, GTPBP2, APBB2, PAPPA2, NDRG1, CREB5, FGFR3, CYP24A1, E2F2, NBL1, LGR4, F7, PAPLN, MXD3, H2BC11, CENPM, NCF2, SYTL5, ADGRA2, SH3KBP1, TMEM37, PALMD, COL3A1, ESCO2, GOT1, LRRK2, CLDN7, RRAGC, PIP5KL1, OR2I1, PHYHIPL, CREB3L3, SLC24A3, EHF, GJB3, THBS1, SLC15A1, SCNN1A, FLRT1, CASTOR2, CYB5B, ATF4, CTH, KCNG1, RGS16, FER1L6, EIF4EBP1, CD36, NRGN, ATP6V0D2, HKDC1, PDE4B, ULBP2, MLEC, CENPI, SLC22A15, EEIG2, PRSS8, SLCO2B1, SELPLG, EPS8L3, DOCK10, PLEKHG1, ORC1, SHMT2, RHOF, MGAT5B, TUBE1, CCNE2, TIMP4, PAQR5, SLC4A4, IL7R, KRT80, RASGRP3, ABCB11, RARB, MOSPD1, LGALS4, ADAM28, MAP1A, ITPKA, SSUH2, FGA, PITPNM3, ASF1B, PLAU, MYEOV, AVPR1A, IRF5, SNORC, TMEM141, RRM2, JDP2, ADGRF4, GPT2, NEBL, TESC, SLC12A2, GYPC, POLE2, EREG, IGFBP1, DNMT3B, SLFN5, ACAT2, CMBL, ISG20, ADPRHL1, OLFML2A, SNAI2, GPR15, CCNJL, AMBP, TCP11L2, RASL11A, LZTS3, GRB10, APOL1, FAM111B, ACY3, PKMYT1, FSTL3, UPK1B, AREG, OPTN, RBCK1, TRIM31, ITGA10, DDX10, ZNF483, L1CAM, KCNT2, TF, WIPI1, TMPRSS2, STIMATE-MUSTN1, NMNAT2, PLCXD2, ATF3, C3orf80, CCPG1, SERPINA3, CEACAM19, KCP, COTL1, HES4, PCDHB5, TRIB3, CNIH3, JCAD, NPC1L1, TXNIP, PDE2A, SPTSSB, HYAL1, FGF2, DHRS9, ADM2, MBNL2, PEAR1, LMNB1, FSTL5, G0S2, CDHR2, ALDH1L2, PCK2, KLHL29, AHNAK2, KLF9, FHL1, DUSP5, FNDC4, NRARP, GFPT1, AXL, DUSP8, GRB14, TREX2, SGTB, TCEA1, PCLAF, RNASE1, TRIM71, NUPR1, HTR1D, SPDEF, UNC13D, ZP3, AXIN2, MAGEA12, PTPN21, DDIT4, OIP5, FAXDC2, UNC5B, PLAC1, ARHGEF2, CDCP1, CAPN8, TBX15, CCDC74B, GDF15, CP, MAGEC1, FAM222A, PFKFB4, CFI, CEBPG, RENBP, UPP1, SPC24, VAT1, FHL2, SPX, STMN3

Column: mmc5.xlsx-Sheet1-Supplementary_Table_8_List_of_differentially_expressed_genes_DEGs_of_the_tigecycline_group_versus_control_group_in_PLC_PRF_5_cells
Caption: Supplementary Table S8
Genes (900): CCL20, PRADC1, NAV2, MAP1B, ITGA1, SULT1A1, HERC5, KYAT1, ZNF853, LOXL4, KIF1A, ARHGAP33, AOX1, FAM13A, VIP, IRAK2, PER2, CYP27B1, ZNF467, TTC9, CYP2C9, TSPYL4, FOXQ1, PFKFB3, TMT1B, RAPGEF5, ITGAL, MAFG, ZCWPW1, LDHD, NDRG2, ZFAND2A, PAIP2B, SLC29A4, SGK1, ICA1, DGCR6, CLDN7, FOSL1, TMEM79, INHBE, SFXN2, FAM47E, INSYN1, TUBB4A, EREG, FOXJ1, BCL2, EPHA7, CD70, NAP1L3, CTSS, ALDOC, HERC3, TRIM29, STBD1, PQBP1, GPC1, PDGFA, SRARP, ETV1, EDF1, SDC4, SARS1, CILP2, NR4A2, UGT2B7, IFIH1, ORM1, LCN15, ZFHX4, PAQR6, PYGB, TMEM37, S100P, AGBL2, PTGER2, SOWAHA, BMF, NPIPA1, LMO4, EIF2AK2, ROBO2, TET1, UCP2, PPP1R2, CIDEB, INA, SDS, DYRK4, SAMD9, CAPN12, ANK3, SEPHS2, CALB1, CDKN2B, UNC5B, SEMA3D, GNG7, GEM, MAGEC1, SOX9, PFDN2, QRICH2, DRICH1, NCF2, PDZK1, AJUBA, SYNE3, MTHFD2, ANKRD1, PAQR9, ZNF814, PDE9A, HHLA1, FER1L6, ATF3, MXRA8, LNP1, VLDLR, ARHGEF39, TGFBI, ABLIM3, GPD2, FGB, BTN3A3, LCN12, ANXA8L1, MGST2, ANO7, LAP3, U2AF1L4, CENPVL3, POTEF, ANXA3, MAGED4B, CCDC9B, PDK3, INSIG1, TCEA1, LOC124900286, CNBD2, CRYBG1, HMGCR, NPIPA9, SPA17, ATP9A, ZNF182, INHBB, SNORC, PAGE2, ADAP1, VGF, PPARGC1B, FADS3, C11orf96, G6PC1, CHST9, UGT1A6, FXYD3, FABP1, C5, B3GNT5, STRA6, SMPDL3B, CASP4, DTNA, ABCA2, DBP, ZNF677, TFPI, PPP1R15A, RBAK-RBAKDN, OXTR, SERPIND1, CFTR, MEGF9, NID1, DIO1, ZNF329, TMEM229B, LGI4, CGA, ADD3, AMOT, SLC2A3, ANXA1, CMPK2, FBF1, AKR1C2, C11orf71, PKLR, PAQR8, HTR1D, ARHGEF12, YBX2, NKD1, PLD1, EEF1A2, N4BP2L1, ZSWIM5, PLA2G4C, PLEKHN1, NRP2, CCDC183, AVEN, FHIP1A, HCN4, TMEM59L, KIF20A, MAP1A, NALF2, NIBAN1, C15orf62, ZMYM3, SLC7A5, VAV3, RANGRF, TAGLN, ADM2, CSF1, CCNG1, PCDHGC3, GNAZ, PFKFB4, FAM131C, CABYR, ARMH4, SLC16A2, TNFRSF9, RPL22L1, PRODH2, TBC1D8, RBL2, MED10, ST6GAL1, BMP1, ADAM11, SLC38A11, AASS, RBM24, ADGRF4, SCGN, SMIM14, MOCOS, FUT1, SCML1, NRCAM, RBCK1, CPLX2, FBLL1, SERPINI1, ACOX2, DSEL, IFIT3, RHOB, GPC3, PHLDA2, PCBD2, THBS1, RELN, DHRS1, CFAP53, KRT7, MICALL1, MYRF, TMEM86B, ZNF416, ZNF441, PFKP, EFEMP2, FAM169A, DOK7, C1QL4, VCX3B, LRRC31, RECK, LRTOMT, SLC5A9, PITX3, PPFIA4, NUSAP1, TANC2, MGLL, LAMA3, GCNT4, PRSS23, C21orf58, GCNT2, ADGRA1, SUSD5, MAGED1, POTEI, F2RL1, GPC4, OAS2, GTF2IRD2B, WWC1, SOX5, ZYX, ISG15, IDH2, SHMT2, GSTM2, SRGAP1, ZDHHC20, SPATA13, ALDH1L2, IMMP2L, DDX60, PDGFRL, FRAT1, MYEF2, ALDH1A1, DKK1, SLC9A1, F7, NPTXR, TES, TRIB1, DUSP4, FGA, TC2N, APOBEC3F, SBK3, SLC2A4, ASPM, CFAP68, IRF9, GPRC5B, SLC12A3, DNM1, FZD6, SYBU, TESK2, LRRC51, POTEM, MELTF, HLA-B, RND3, ZNF253, CA9, NTN1, CT55, FAM53B, FYN, KREMEN2, HTR1B, SLC25A18, CCDC74A, GDF11, PLCG2, ZNF860, GSDME, SERPINF2, SMOX, CA11, NPIPA5, GCC1, NFKBIE, SLC4A4, FTH1, PDE4B, SCG3, IFI6, HKDC1, ZNF747, EDARADD, ATP8B3, KREMEN1, SYNPO, SRPX2, EIF1, RASL11A, SORBS1, CKB, EIF4EBP1, PRTG, ABAT, C8orf44-SGK3, MEGF6, PNPLA3, ITGA7, HDAC4, ARHGEF2, CD55, PRR36, VPS33B, ASPHD2, OR2I1, KCNF1, MAML3, PAQR5, RAB37, CSF2RA, SP110, HPCAL4, FIBIN, NFKB2, BTBD8, OAS3, LARGE2, MAGEC2, SPACA6, STEAP3, RAB27B, DMTN, TMEM25, C3orf80, IL15RA, KCTD12, CCNB1IP1, BATF2, MGAT5B, TMEM170B, TRIM55, HOXB9, SARDH, TIMP3, TBX15, OCLN, MRGPRF, WNT9A, GRB14, SPAG4, CYP24A1, AGER, AKNA, LURAP1L, OTUD7A, GBP2, S100A4, NDRG1, SUSD2, LDLRAD3, TIMP2, NRBP2, WDR25, ZBTB20, CLDN4, EMILIN2, SERINC2, IFITM1, PSMA8, SP140, NDRG4, LANCL1, FAM171A1, ST3GAL1, MICAL2, CXCL8, FAM174B, ZNF26, ZNF177, CARS1, ZG16, TMEM141, ZBTB21, PLOD2, NOL4L, FZD4, NFIL3, PTCH1, TMCO6, FBLIM1, CXCL12, APOM, SLC27A1, UPK1A, CEBPB, MATN3, CLEC16A, SLC25A35, FGG, FAM167A, HLA-DMB, UBD, A4GALT, ANKRD29, TUBE1, GOLM1, SHPK, KLRC3, SH3BP2, DCPS, OLR1, MAD1L1, ZC3H8, SGCB, ZC3H12A, C2CD4A, ADH6, ZNF432, KNG1, MKX, LYPLAL1, LRRC8D, PCDH9, GAS2L3, TNFAIP3, NUPR1, CHST11, CD44, SV2C, ENTREP1, MOV10L1, IFT46, BASP1, GIPR, FOXF2, CTNNBIP1, SLC6A6, C2orf72, BDH1, BEND6, TUBA4B, BOLA2, SLC16A10, AGTR1, TUBA1A, RANBP3L, PTGR2, USP18, ALDH1A2, PDK4, AKR1B1, YJEFN3, PCSK1, STAT1, PIGZ, IL20RB, IL32, PRRT1B, GLYCTK, CDKN2C, TMEM8B, ANKRD34A, ADGRL2, SIX4, RELB, ZNF300, SESN2, NR2F2, NFKBIB, FCGRT, ADCY1, PZP, FAM171A2, LBP, CALB2, SLC1A4, CYP26A1, COL12A1, S1PR5, DOK6, PPP2R1B, CARMIL1, BMP2, PLSCR1, GFPT1, KANK3, RRP12, DCLK2, PRKAR1B, LARP6, LRG1, IL18, TRPV2, KYNU, CLDN16, PCOLCE2, PIF1, MPP1, GALNTL6, PLCD3, SLC2A2, SLC3A2, METRNL, EPHA2, GNG12, AGPAT4, SALL2, ADH1C, LIF, THSD4, SNX15, FAM117B, CP, LONRF2, ARHGEF40, ATG2B, NTN4, GAL3ST1, SLC6A9, CDK18, ASMTL, TAGLN2, HSPB8, TAFA5, TNFRSF12A, SPTBN1, FSTL3, UGT1A1, EN2, TRMT1, PTGER3, GDA, PHGDH, CFAP251, PMEPA1, NPIPA8, CCR6, FABP5, TPST1, H4C14, SEMA3F, SLC1A2, TRIM58, OSGIN1, GDF7, CNTNAP3B, BST2, GADD45A, MSRA, SMLR1, H1-0, LRRC49, GOLGA7B, UPK3B, IGFLR1, CYP4F3, AREG, TNFSF10, CHAC1, TLE1, KLHDC7B, JUN, SLC17A1, NOCT, HOXA6, PLEKHH2, HERC6, LGR4, SERPINE2, KRT80, ARL17A, COX19, ALPK1, PAH, MPZ, LAMB3, MB21D2, IQGAP2, WIF1, KIF12, NRN1, CNNM2, SALL4, TMPPE, ZNF202, ALKBH3, DSE, IQCB1, KLF4, PSTPIP2, MPP2, BAIAP3, SOCS2, VIM, TRIB3, SPTSSB, FN1, TESMIN, ULBP1, LPAR6, DACT1, CHN1, DUSP10, SDK2, MTTP, AK7, STX1B, OLFM2, RASSF5, ESPN, TAX1BP3, KLHL29, TIGD2, MAP2, C1R, COL9A2, GTPBP2, EHD4, IDI1, SLC22A23, MAFK, CENPF, RBM43, HAL, ATP10D, SERPINB8, CRH, ZNF37A, TMTC2, EDN1, CDA, SCD, PCSK1N, APLF, CYP1A1, ANXA9, RAB26, TGOLN2, GJB1, BCAM, LARGE1, ALB, GPT, DAPK3, GRB10, ASDURF, CREB5, NFATC4, APBA1, RPS6KA5, NFATC1, SATL1, FAM20A, SIAE, ITPR3, GPR37, WARS1, HMGA2, ISYNA1, BMERB1, RASSF1, ITPRIP, ALPK2, ZNF674, ENC1, GCNA, FRY, DUSP5, PRNP, C3, BAHCC1, IFIT1, DEPP1, DLL4, VTN, TMEM182, PXDC1, ANKRD36C, PNMA6A, REXO5, TBC1D12, PARP9, FRMD4A, SLC10A5, SERPINA6, PLPPR3, CORO1A, TM7SF2, GARS1, CARD18, CHD5, FHL1, PGCKA1, MR1, MYOF, TENT5A, DDX53, BEST1, AS3MT, NEB, CLGN, TP53I11, ZBED6, A2M, PIK3IP1, SLC2A9, KLF7, S100A16, AKR1C1, MAMLD1, CCDC74B, IFRD1, PCBP3, NXPH4, SLC17A3, ALDH6A1, P2RY11, TRIM14, SLC6A12, RFX6, PTPRH, ARSJ, TMEM18, CRYBG2, GNPTAB, KCNK13, CCNJL, CCN1, TMEM107, CHIC2, RIGI, PEA15, ISL1, NUAK2, C1QTNF1, MUC2, CCL15, DGAT2, BTN3A2, OXCT1, NAT2, TUBB8B, JHY, CRACR2B, TJP3, TMC7, LAMP3, N4BP3, ZNF140, OASL, VASH2, CAV1, SULT1E1, ACHE, CNTN1, KIF21B, COL3A1, ITGB3, PLEKHG4, GLB1L, CD24, FBXO36, SPRY1, NGRN, NPL, MAGI3, SCRN2, SELENOM, PSAT1, SLC30A10, B4GALNT4, PAOX, FUT9, KCNG1, UPP1, HELZ2, ARHGAP4, YPEL2, SAPCD2, SLC6A16, DRP2, BID, DTX3L, FJX1, MTLN, VAMP1, VPS13A, HSPG2, OAS1, ZNF511-PRAP1, ZNF618, AP3B2, IDS, ITIH5, SGK2, TRAM1L1, FAM24B, CT45A10, DDIT3, ANXA8, GFOD1, FST, TMT1A, SLC2A12, ZMYND15, AFP, AIMP2, BEX2, STC2, TSSK6, FLNA, GM2A, DISP1, DAPK2, TUBB2B, LBR, ASNS, MISP, FAM117A, CNTNAP1, SNX30, CSRP1, CYP26B1, JDP2, CEACAM1

Column: mmc5.xlsx-Sheet1-Unnamed_1
Caption: Supplementary Table S8
Genes (903): CENPVL3, ZNF202, CRYBG1, ARHGEF12, UPK3B, ST6GAL1, HSPG2, PTGR2, ITGB3, STX1B, ASPHD2, H1-0, VIM, ASDURF, PER2, AS3MT, CARD18, MAGED4B, ADGRL2, LCN15, LRRC31, CYP26B1, SOD2, CARS1, DDX60, HMGA2, ETV1, FGG, EIF4EBP1, EDARADD, SLC25A18, PEA15, ANKRD36C, MYRF, MTTP, ZC3H8, SDK2, CD55, PQBP1, MYOF, CDK18, MYEF2, NRBP2, FGB, GCNA, CA11, AK7, ASNS, NPTXR, ARSJ, OLR1, RFX6, CCDC183, NIBAN1, FGA, LANCL1, SLC9A1, TLE1, DDIT3, ALDH6A1, TRIM55, HTR1D, GTPBP2, KCNK13, TRIB3, TMPPE, SCNM1, ITGA1, C3orf80, TIGD2, BTN3A2, WDR25, FABP5, ATP9A, TGFBI, TMEM141, MAP1B, ATP10D, EIF1, FRAT1, PKLR, S1PR5, LAP3, OXTR, ZNF511-PRAP1, ZNF37A, CRACR2B, APOM, CTNNBIP1, GSDME, FBF1, IFRD1, ITPRIP, FABP1, BMP1, TP53I11, MAGED1, PRODH2, STC2, CCNJL, PRTG, DCPS, SERPINB8, DTX3L, GOLGA7B, RBL2, A2M, CP, N4BP2L1, CTSS, ASPM, NDRG2, MICALL1, RBM43, IQGAP2, GFOD1, TRAM1L1, LRTOMT, CHST11, RASL11A, NFKBIE, PHGDH, ZNF677, MOCOS, MXRA8, BASP1, FOXF2, COL9A2, FUT9, GDA, TMEM37, IFIT3, RAB26, PAQR9, PCBP3, JHY, IFITM1, RRP12, SLC12A3, HELZ2, TNFRSF12A, PRADC1, DKK1, SERPINF2, SLC1A2, JDP2, CSF1, GOLM1, FAM53B, SEPHS2, CSRP1, VLDLR, NPIPA5, NTN1, PRR36, FN1, C1QL4, OR2I1, CGA, ADGRF4, STBD1, PTCH1, SLC5A9, AIMP2, ZNF253, RASSF1, AREG, LRG1, NRP2, FADS3, SLC3A2, DCLK2, DYRK4, PIGZ, OXCT1, OSGIN1, TRIM58, ADH1C, NPIPA9, TESK2, FZD4, NAV2, MEGF6, PPP1R15A, DIO1, LARGE1, ZNF814, LDHD, RAB37, KLHL29, AMOT, SLC2A4, FAM171A1, PZP, LURAP1L, NTN4, ARMH4, MATN3, FRY, IQCB1, SCRN2, CDKN2B, HERC5, KRT80, NRN1, SEMA3F, ANKRD1, HHLA1, NAT2, C2CD4A, MPP2, RBCK1, NDRG4, MAD1L1, TUBB8B, KREMEN2, CNBD2, COL3A1, TAFA5, AFP, NGRN, UGT1A1, AKR1B1, PDZK1, VGF, TANC2, PDE4B, FST, GRB14, BST2, BMF, CDA, PCOLCE2, SP140, TMCO6, MKX, SRGAP1, SPACA6, FBXO36, FSTL3, FBLIM1, NRCAM, DUSP5, SCML1, REXO5, GAL3ST1, OASL, KLHDC7B, MGST2, GBP2, PAOX, PLEKHG4, OLFM2, MAFK, NUSAP1, PGCKA1, INSYN1, TBX15, BDH1, PLEKHN1, SH3BP2, FYN, MTLN, CCDC9B, LGI4, TET1, DBP, CD24, MSRA, SIX4, GNG12, PDGFA, TCEA1, VPS33B, BATF2, BEND6, LARGE2, ZYX, ZBTB21, ADD3, MAML3, LAMP3, MPZ, SERPINA6, VIP, ZFHX4, ZNF182, PAH, PLCD3, TMTC2, GDF11, PSMA8, BEST1, TAX1BP3, GFPT1, ZC3H12A, CFTR, DDX53, TBC1D12, GALNTL6, CT55, ZG16, SESN2, NFKB2, KYNU, GLYCTK, OAS1, HPCAL4, KCNF1, ISYNA1, ACHE, MICAL2, WIF1, GIPR, DOK7, PIK3IP1, ACOX2, ANK3, SPAG4, CHST9, PPP1R2, DTNA, PCDH9, SYNE3, SERPINI1, PPFIA4, GPD2, NUPR1, CAV1, FHIP1A, LARP6, GCC1, TRIB1, CCNG1, EPHA7, PYGB, POTEF, KNG1, RAPGEF5, SMIM14, BAIAP3, EMILIN2, WNT9A, SCGN, TMC7, HAL, DUSP4, NXPH4, FIBIN, BOLA2, NPIPA1, EHD4, WWC1, CNTNAP1, TRMT1, PRSS23, ROBO2, NAP1L3, LIF, VTN, CCR6, PRKAR1B, KLF7, CLGN, MUC2, S100A16, AGPAT4, TUBE1, RPS6KA5, ADH6, NR2F2, ITGA7, TMEM8B, YBX2, C1QTNF1, UBD, DMTN, S100P, HOXB9, ADGRA1, FAM117B, DUSP10, RBAK-RBAKDN, SALL4, ZNF140, OAS3, FHL1, SFXN2, SERINC2, RECK, LRRC49, CCDC74B, RAB27B, TJP3, RBM24, GPT, ABLIM3, SHMT2, ASMTL, MPP1, LBR, MAGEC2, NUAK2, TNFRSF9, GSTM2, PHLDA2, TMEM182, GCNT4, IFIT1, GARS1, FAM47E, CFAP251, IRF9, LAMA3, TMEM18, ATF3, FAM169A, KIF12, ZNF618, YJEFN3, SCD, PSTPIP2, CALB1, PNPLA3, DAPK2, HTR1B, NEB, MAP1A, PAQR5, TENT5A, HSPB8, ZBTB20, SBK3, SLC27A1, PDE9A, TSPYL4, OTUD7A, HERC3, INHBE, TUBA1A, KREMEN1, ARHGAP4, SDC4, PSAT1, NR4A2, TAGLN, ARHGEF40, MR1, SGK2, ZNF432, UGT2B7, ADAP1, KLF4, ANKRD34A, MTHFD2, ST3GAL1, BCAM, MAGI3, VAMP1, ITGAL, SMLR1, CYP26A1, MAP2, KIF1A, ZCWPW1, VPS13A, ALPK2, DEPP1, PDK3, PLSCR1, ENTREP1, CYP2C9, PTGER3, C11orf71, ZNF674, HLA-DMB, PRRT1B, ZNF467, RANBP3L, CEACAM1, SLC17A1, SLC30A10, U2AF1L4, APLF, RHOB, ALB, CASP4, ARL17A, N4BP3, SRPX2, AGBL2, PTPRH, HOMEZ, SPTBN1, SALL2, TMEM170B, PAIP2B, VASH2, IFIH1, FER1L6, TMT1B, GRB10, SLC4A4, POTEM, BCL2, MISP, CABYR, GNAZ, SYBU, CFAP68, CKB, CCDC74A, SLC25A35, ADAM11, C21orf58, TUBB2B, PPP2R1B, KRT7, KIF21B, COL12A1, IL32, MOV10L1, SULT1E1, INHBB, RND3, CYP27B1, SUSD5, TGOLN2, NFATC1, ATG2B, CIDEB, PLCG2, TC2N, AP3B2, TNFAIP3, APOBEC3F, GDF7, TMEM107, C15orf62, COX19, CA9, FOXQ1, PMEPA1, GAS2L3, SYNPO, ZNF177, CHN1, TMEM86B, SLC16A10, UGT1A6, SLC22A23, TTC9, TMEM79, ZMYM3, PLD1, C1R, IDS, CD44, ZFAND2A, CPLX2, ALDH1A1, BMP2, S100A4, SARS1, TMEM229B, PAGE2, PLA2G4C, AGTR1, TBC1D8, BMERB1, TFPI, HKDC1, LYPLAL1, ANXA9, SLC2A9, PCBD2, PAQR8, ICA1, FLNA, AVEN, CILP2, AJUBA, SLC1A4, CARMIL1, GLB1L, EDN1, AKR1C2, PNMA6A, ARHGAP33, INSIG1, SLC10A5, TESMIN, PLOD2, MED10, ANXA8L1, FAM24B, PAQR6, FUT1, AOX1, MT-ND2, DHRS1, C5, SDS, HDAC4, F2RL1, GPC4, A4GALT, CD70, SULT1A1, DGAT2, MB21D2, SLC17A3, ISG15, B4GALNT4, THSD4, NID1, SIAE, MGLL, SPA17, ABCA2, FZD6, FAM13A, CSF2RA, ANO7, TM7SF2, SPTSSB, ANXA8, POTEI, FAM117A, CLEC16A, PDK4, CXCL12, ALKBH3, PIF1, CNNM2, TUBA4B, GCNT2, ANKRD29, FCGRT, ESPN, TIMP2, CDKN2C, ZNF300, TRPV2, TSSK6, CHIC2, H4C14, FAM20A, FOXJ1, HMGCR, ANXA3, CYP1A1, PLEKHH2, FXYD3, TBCEL-TECTA, LDLRAD3, SEMA3D, EDF1, IL18, PDGFRL, PCSK1N, SRARP, ALPK1, BTBD8, ZSWIM5, ZNF26, NALF2, KCTD12, MEGF9, TMT1A, APBA1, ULBP1, ARHGEF39, SLC7A5, GNG7, BID, EEF1A2, LCN12, AGER, INA, GPC3, RELB, BTN3A3, YPEL2, METRNL, DRP2, FBLL1, DSE, P2RY11, SAMD9, TMEM59L, ADCY1, CHD5, LMO4, FTH1, SERPINE2, FAM131C, SELENOM, SOWAHA, HERC6, GPC1, ATP8B3, CLDN16, PFDN2, B3GNT5, CNTNAP3B, GM2A, CNTN1, SLC2A12, SERPIND1, STAT1, AKR1C1, FOSL1, TIMP3, ORM1, C3, ZNF416, CRYBG2, CAPN12, OCLN, RIGI, LNP1, TPST1, SLC6A9, SOX5, OAS2, MAGEC1, CYP4F3, IL20RB, PRNP, CCL20, ZNF747, DLL4, IL15RA, CCN1, CCL15, CLDN4, G6PC1, TES, QRICH2, NKD1, SUSD2, ZNF853, PCDHGC3, SHPK, MGAT5B, LONRF2, PLPPR3, EN2, GJB1, CYP24A1, CRH, EIF2AK2, ZNF329, SLC2A2, IGFLR1, SMPDL3B, SAPCD2, FAM171A2, NFIL3, CORO1A, LRRC8D, PPARGC1B, ALDH1L2, ZBED6, SLC6A12, CXCL8, UPP1, STEAP3, USP18, IRAK2, KLRC3, NFKBIB, DISP1, HCN4, TMEM25, CMPK2, FJX1, SLC2A3, NCF2, KIF20A, UNC5B, SOX9, TNFSF10, IMMP2L, ALDOC, SLC29A4, SPATA13, SCG3, CLDN7, GPRC5B, ISL1, DOK6, AKNA, BAHCC1, GADD45A, PFKP, SPRY1, LPAR6, ABAT, DNM1, SNX15, ITIH5, NPL, EFEMP2, SNX30, IFI6, ZNF441, HOXA6, SORBS1, PTGER2, NDRG1, SV2C, C2orf72, TUBB4A, THBS1, FRMD4A, NOL4L, KCNG1, TRIM14, MAFG, CALB2, SLC6A6, PCSK1, PFKFB3, ZDHHC20, HLA-B, CT45A10, MAMLD1, ENC1, DRICH1, SMOX, NFATC4, LAMB3, WARS1, MT-ND1, SLC6A16, ADM2, VAV3, FAM174B, TRIM29, STRA6, F7, RPL22L1, SLC38A11, ALDH1A2, ZNF860, CEBPB, AASS, PXDC1, CREB5, GEM, SOCS2, CCNB1IP1, ANXA1, SGCB, BEX2, UPK1A, MELTF, LOXL4, DACT1, TAGLN2, KYAT1, SARDH, SLC16A2, RASSF5, LGR4, CENPF, NOCT, SGK1, IDI1, KANK3, C11orf96, C8orf44-SGK3, UCP2, LBP, RELN, SP110, RANGRF, EPHA2, CHAC1, DSEL, ZMYND15, EREG, CFAP53, ITPR3, PITX3, VCX3B, JUN, PARP9, IDH2, FAM167A, SNORC, ARHGEF2, GNPTAB, DAPK3, MRGPRF, NPIPA8, GPR37, PFKFB4, GTF2IRD2B, SATL1, IFT46

Column: mmc1.docx-1-Symbol
Caption: Supplementary Methods, Figs. S1–S14, and Tables S1–S8
Genes (26): MRPL53, MRPS21, MRPL17, MRPS23, YARS2, VARS2, PTCD3, MRPS34, MRPL57, MRPS12, MRPS30, MRPL41, AARS2, EARS2, MRPL20, AURKAIP1, MRPS2, MARS2, IARS2, GFM1, MRPL27, TUFM, MTG1, MRPS16, MRPS18A, MRPL4
